Paper: PMC9570286
Gene lists read by software from the paper's tables and supplementary files (Rummagene). Names were converted to human gene symbols, whatever the organism studied; row order is not kept.

Column: ijms-23-11539.nxml--Gene
Caption: the results. Driver genes involved in breast adenocarcinoma that cause cancer are shown in **Table 5**  Symbols of genes involved in breast adenocarcinomaERBB4MDM4GATA1USP6EGFRMEN1GNASKDM6AFAT4KAT6BJAK2ALKBAP1CUX1KLF4FAT1DDX3XNONOMTORASXL1MYOSAPOLD1PLAG1NINNUMA1CLTC
Genes (25): BRCA2 FGFR2 BRAF FAT3 RB1 FOXA1 HAS1 ATM AFF3 PREX2 ESR1 SMAD4 SF3B1 SALL4 CASP8 EPHA3 NF1 KRAS AKT1 EPAS1 MYH11 LRP1B TP53 MYH9 GATA3

Column: ijms-23-11539.nxml--Gene_1
Genes (23): RHPN2 RGS7 KMT2C ABL2 NCOR2 PTPRD ELN ERBB3 BRCA1 FBXW7 ERBB2 KMT2D MAX SMAD2 NCOR1 ZFHX3 NTRK1 PTEN TBX3 SPEN RUNX1 ETV5 NCOA1

Column: ijms-23-11539.nxml--Gene_2
Genes (25): KAT6B GNAS NUMA1 EGFR DDX3X ASXL1 KLF4 POLD1 MDM4 NONO FAT1 USP6 JAK2 MEN1 NIN MTOR BAP1 CLTC CUX1 ALK FAT4 PLAG1 GATA1 ERBB4 KDM6A
